Paper: PMC5803495
Gene lists read by software from the paper's tables and supplementary files (Rummagene). Names were converted to human gene symbols, whatever the organism studied; row order is not kept.

Column: bsr-38-bsr20171265.nxml--Target_genes
Caption: Target genes and dysregulation of miR-29a in metastasisTRIM68PGK-1TRAF4BMPMCL-1VEGF-AITGB1hTERTRobo1LOXL2CEACAM6LASP1CDC42TFEBATG9AMMP2PI3K/AKTHDAC4HSP47TTPHURTET1PTENKLF4/MMP2/E-cad
Genes (15): LOXL2, MMP2, PTEN, HDAC4, TRIM68, TRAF4, ITGB1, LASP1, ATG9A, TFEB, TET1, CDC42, ELAVL1, CEACAM6, SERPINH1
